Gene lists read by software from the paper's tables and supplementary files (Rummagene). Names were converted to human gene symbols, whatever the organism studied; row order is not kept.

Genes (2415): A1CF A2ML1 A4GALT AACS ABCA1 ABCA13 ABCA4 ABCA9 ABCB11 ABCB5 ABCC1 ABCC11 ABCC3 ABCC4 ABCF1 ABCG5 ABLIM1 ABLIM3 ABR ABTB2 ABTB3 ACAA2 ACAD10 ACCS ACMSD ACO1 ACO2 ACOT11 ACOX3 ACTN3 ACTR2 ACYP2 ADAM12 ADAM2 ADAM22 ADAM23 ADAMTS12 ADAMTS14 ADAMTS16 ADAMTS17 ADAMTS18 ADAMTS3 ADAMTS6 ADAMTS9 ADAMTSL1 ADAMTSL3 ADARB1 ADAT1 ADCY1 ADCY10 ADCY8 ADCY9 ADD3 ADGRD1 ADGRF1 ADGRF5 ADGRG7 ADGRL2 ADGRL3 ADGRV1 ADK ADORA1 ADRA1D ADRB2 ADSS2 AFAP1 AFF3 AFG1L AFG2A AGBL1 AGBL4 AGL AGO2 AGT AGTPBP1 AGTR1 AHCYL2 AHI1 AHNAK AIG1 AJAP1 AK3 AK5 AKAP12 AKAP13 AKAP6 AKR1C3 AKR1C4 AKT3 ALDH16A1 ALDH1A1 ALDH1L1 ALDH1L2 ALK ALMS1 ALOX12B ALPK2 ALPK3 ALS2CL ALX4 AMACR AMIGO2 AMPH AMZ1 ANGEL2 ANGPT2 ANGPTL1 ANK2 ANK3 ANKFN1 ANKH ANKMY1 ANKMY2 ANKRD11 ANKRD12 ANKRD28 ANKRD36B ANKRD46 ANKRD50 ANKRD55 ANKS1B ANKS3 ANO2 ANO3 ANO4 ANO6 ANTXR1 ANXA6 ANXA7 AOPEP AOX1 AP1S3 AP2A2 AP3B1 AP5M1 APBB2 APOC4 APOH APOL2 AQP8 AQP9 ARGFX ARHGAP12 ARHGAP19 ARHGAP22 ARHGAP24 ARHGAP25 ARHGAP26 ARHGAP30 ARHGAP44 ARHGDIB ARHGEF18 ARHGEF28 ARHGEF3 ARID1B ARMC9 ARPC2 ARSG ARVCF ASAP3 ASB4 ASCC2 ASCC3 ASIC2 ASPH ASTN2 ASXL3 ATAD3A ATF2 ATF6 ATF7 ATF7IP ATG3 ATIC ATN1 ATP10B ATP10D ATP11A ATP23 ATP2A1 ATP2B2 ATP2B4 ATP2C2 ATP6V0A1 ATP6V0A4 ATP6V1B2 ATP8A1 ATP8A2 ATP9A ATXN1 ATXN2L AURKC AUTS2 AXDND1 AXIN1 B3GAT2 B3GLCT B4GALNT3 B4GALT4 BAALC BABAM2 BACE2 BACH2 BAIAP2 BAK1 BANK1 BARX2 BAZ2B BBOF1 BBOX1 BBX BCAS4 BCAT1 BCL11A BCL2 BCL2L11 BCL2L14 BDH2 BEND7 BEST3 BFSP2 BICD1 BICDL1 BIRC6 BLK BLOC1S5 BLTP3B BMAL1 BMAL2 BMP5 BMP6 BMP7 BNC2 BPIFB3 BPIFB4 BPIFB6 BRAP BRD10 BRDT BRINP2 BSPRY BST1 BTBD9 BTN3A2 BYSL C1GALT1 C1QL3 C1QTNF1 C1R C20orf96 C2CD3 C2orf76 C5 C8A C8orf34 CA10 CA8 CABLES2 CABYR CACHD1 CACNA1A CACNA1C CACNA1D CACNA1E CACNA1H CACNA1I CACNA1S CACNA2D1 CACNA2D3 CACNB2 CACNB4 CACNG2 CACNG4 CACNG7 CACUL1 CADM1 CADM2 CADPS CADPS2 CALB1 CALCOCO1 CALD1 CALN1 CAMK1D CAMK4 CAMKMT CAMKV CAMTA1 CANT1 CAPN11 CAPN9 CARD16 CARMIL1 CARNMT1 CASP4 CASP8 CASR CASZ1 CATSPER4 CBLB CC2D2A CCBE1 CCDC102B CCDC13 CCDC134 CCDC138 CCDC178 CCDC18 CCDC198 CCDC27 CCDC3 CCDC33 CCDC38 CCDC40 CCDC60 CCDC69 CCDC73 CCDC77 CCDC80 CCDC83 CCDC85A CCM2 CCN1 CCNJL CCR9 CCSER2 CD101 CD109 CD163L1 CD22 CD274 CD44 CD80 CD82 CDAN1 CDC123 CDC42BPA CDC42SE2 CDCP2 CDH11 CDH12 CDH13 CDH23 CDH4 CDH8 CDH9 CDHR1 CDIN1 CDIP1 CDK14 CDK18 CDKAL1 CDON CDR2L CDS2 CECR2 CELF2 CEMIP CENPP CEP112 CEP126 CEP128 CEP170B CEP192 CEP20 CEP350 CEP41 CEP85L CERK CERKL CERT1 CFAP100 CFAP299 CFAP43 CFAP52 CFAP54 CFAP57 CFAP70 CFAP95 CFB CGNL1 CHCHD3 CHD2 CHD3 CHD5 CHL1 CHMP1A CHN2 CHRDL2 CHRM2 CHRM3 CHRNA7 CHST11 CHST13 CHST8 CHST9 CHTOP CIAO2A CLASP2 CLCN3 CLDN10 CLEC16A CLEC1A CLHC1 CLMP CLNK CLSTN1 CLSTN2 CLVS1 CLYBL CMBL CMKLR1 CMTM6 CMYA5 CNBD1 CNGA3 CNGB1 CNKSR3 CNTLN CNTN2 CNTN3 CNTN4 CNTN5 CNTN6 CNTNAP2 CNTNAP5 CNTRL COG2 COG6 COL12A1 COL15A1 COL19A1 COL21A1 COL23A1 COL24A1 COL25A1 COL27A1 COL4A1 COL4A2 COL4A3 COL4A4 COL5A1 COL6A2 COL6A3 COL6A5 COL6A6 COLEC10 COLEC12 COP1 COPS7A CORIN CORO2B CORO7 CORT COX10 CPA5 CPEB1 CPEB4 CPNE1 CPNE4 CPNE8 CPT1A CPVL CPXM2 CR1 CRACD CRACR2B CRADD CRAMP1 CRBN CREB3L2 CREB5 CREBBP CRIP3 CRISP3 CRLF1 CRTC1 CRTC3 CRYL1 CSF1R CSGALNACT1 CSMD1 CSMD2 CSNK1G1 CSRP2 CSTPP1 CTBP2 CTIF CTNNA2 CTNNA3 CTNND2 CTTNBP2 CTTNBP2NL CUBN CUL4A CUX1 CUX2 CXADR CYB5A CYBRD1 CYFIP1 CYFIP2 CYLC2 CYP19A1 CYP20A1 CYP27A1 CYP2U1 CYRIA DAAM1 DAB1 DAB2IP DAO DAPK1 DAPK2 DAPK3 DAPL1 DAPP1 DAZAP1 DCAF16 DCC DCLK1 DDAH1 DDB2 DDC DDX49 DEAF1 DEFB125 DEK DENND11 DENND5B DEPTOR DESI1 DESI2 DEUP1 DGKB DGKG DGKH DGKI DHCR7 DIAPH3 DIO1 DIP2A DIP2C DIS3L2 DISC1 DKK3 DLG2 DLGAP1 DLGAP2 DLGAP4 DMPK DMRT1 DMRT2 DNAAF8 DNAAF9 DNAH11 DNAH2 DNAH3 DNAH5 DNAH7 DNAH8 DNAI3 DNAI7 DNAJC25 DNAJC25-GNG10 DNM3 DNMT1 DNTT DOCK1 DOCK10 DOCK2 DOCK3 DOCK4 DOCK5 DOCK8 DOCK9 DOK6 DOP1B DPF3 DPP10 DPP4 DPP6 DPPA2 DPY19L3 DPYD DPYSL2 DSC1 DSCAM DSCAML1 DSE DST DTNA DTX4 DUOX1 DUSP10 DUSP29 DYDC1 DYNC1I1 DYSF DYTN DZANK1 E2F2 E2F3 EAF2 EBF1 EBF2 ECD ECH1 ECI2 EDAR EDN3 EEF2K EFCAB11 EFHB EFNA5 EFR3A EFR3B EGF EGFLAM EGFR EHBP1 EHD4 EHF EHHADH EIF2AK4 EIF2B3 EIF3E EIF3L EIF4E EIF4E3 EIF4ENIF1 ELAVL1 ELAVL2 ELAVL4 ELMO1 ELP1 EML4 ENOX1 ENPP3 ENTPD7 EPAS1 EPB41L4A EPB41L5 EPC2 EPDR1 EPHA2 EPHA3 EPHA4 EPHA6 EPHA7 EPHA8 EPHB1 EPHB2 EPS8L2 ERBB4 ERC1 ERC2 ERG ERLEC1 ERMARD ERRFI1 ESPL1 ESR1 ESRP1 ESRRG ESYT2 ETS1 ETV1 ETV6 EVC EVC2 EWSR1 EXOC2 EXT1 EXT2 EXTL3 EYA1 EYA2 EYA4 EYS F2R F5 FAM107B FAM110B FAM114A1 FAM117A FAM120A FAM135B FAM13A FAM149B1 FAM163A FAM171B FAM178B FAM184A FAM234B FAM3C FAM53B FAM78B FAM89A FAM8A1 FARP2 FARS2 FASLG FAT4 FBLN2 FBLN5 FBN2 FBXL14 FBXL7 FBXO10 FBXO11 FBXO2 FBXO31 FBXO4 FBXO40 FBXO42 FBXW10 FBXW8 FCAR FCHO2 FCHSD2 FER FER1L5 FER1L6 FERMT1 FEZ2 FFAR2 FGD3 FGF1 FGF12 FGF14 FGF2 FGGY FHDC1 FHIP1A FHIT FHL2 FHOD3 FIBP FIG4 FIP1L1 FLVCR2 FMN1 FMN2 FMNL2 FN3KRP FNBP4 FNDC3B FNIP2 FNTB FOXN2 FOXN3 FOXO3 FOXP1 FOXP2 FPR3 FRAS1 FREM1 FREM2 FRMD1 FRMD3 FRMD4A FRMD5 FRMD6 FSIP1 FSTL4 FSTL5 FTO FUBP3 FUT9 FXYD3 FYCO1 FYRD1 GABBR2 GABRA1 GABRB1 GABRB2 GABRG3 GABRR1 GABRR3 GADL1 GALNT10 GALNT12 GALNT13 GALNT15 GALNT17 GALNT18 GALNT2 GAN GARNL3 GAS2 GAS7 GASK1B GATA4 GATA5 GATAD2A GBA3 GBF1 GCG GCKR GCLC GCOM1 GDA GDF10 GDPD1 GDPD5 GFRA2 GFRAL GGTA1 GIGYF1 GIN1 GK5 GLB1L2 GLB1L3 GLI2 GLI3 GLIS1 GLIS2 GLIS3 GLP1R GLRB GLS GLUD1 GLUL GMDS GMPS GNA12 GNA14 GNAI1 GNAL GNAO1 GNAS GNL3 GNLY GOLGA5 GOLGA7B GOLM1 GOLPH3 GPA33 GPATCH8 GPC5 GPC6 GPD1L GPLD1 GPR107 GPR155 GPR158 GPR176 GPR19 GPR83 GRAP2 GRB14 GRIA1 GRIA4 GRID1 GRIK4 GRIN2B GRIP1 GRK5 GRM5 GRM7 GRP GSAP GSDME GSG1 GSG1L GSTZ1 GTF2A1L GTF2E1 GTF2E2 GTF3C4 GUCY1A1 GUCY1A2 GUCY2C GUCY2D GULP1 GYG1 GZMK HAAO HABP2 HADHB HAGH HAS1 HAUS8 HCN1 HCRTR2 HDAC4 HDAC7 HDLBP HEATR5B HECTD1 HECW1 HEG1 HERC2 HERC4 HERPUD2 HES7 HEYL HIP1 HIPK2 HIVEP1 HIVEP2 HK1 HK2 HKDC1 HLCS HLF HMCES HMCN1 HMGCL HMMR HNRNPD HOXA11 HP1BP3 HPCAL1 HPGD HPSE2 HS1BP3 HS3ST1 HS3ST2 HS3ST3A1 HS3ST4 HSD17B12 HSD17B2 HSDL2 HSF2 HSF2BP HSF5 HSPA12A HSPG2 HTR5A HUNK HYDIN HYOU1 ICE2 IDH3B IDO2 IFIH1 IFNAR2 IFNLR1 IFRD1 IFT122 IFT140 IGDCC3 IGF1 IGF2BP1 IGF2BP3 IGF2R IGFBP7 IGFBPL1 IGHMBP2 IGSF21 IGSF22 IGSF5 IGSF6 IKZF2 IL10RB IL12B IL12RB1 IL19 IL21 IL21R IL2RA IL2RB IL36B IL36G IL38 ILDR1 ILF2 IMMP2L INPP4B INPP5A INPP5D INSR INSYN2A INTS2 INTS4 INTS7 IPCEF1 IPO8 IQGAP2 IQGAP3 IQSEC1 IRAG1 IRF2BP2 ISX ITCH ITGA1 ITGA11 ITGA9 ITGAM ITGAX ITGB1 ITGB2 ITGB3 ITGBL1 ITIH5 ITPK1 ITPKB ITPR1 ITPR2 ITPR3 ITSN1 ITSN2 JAK1 JAZF1 JCAD JDP2 JPH3 KALRN KANK1 KANSL1 KANSL2 KAT6A KAT8 KATNAL1 KCNAB1 KCNB1 KCNB2 KCND2 KCNG3 KCNH5 KCNIP3 KCNIP4 KCNJ12 KCNJ3 KCNJ4 KCNJ6 KCNK13 KCNK2 KCNMA1 KCNN3 KCNQ1 KCNQ3 KCNQ5 KCNT1 KCNT2 KCNU1 KCTD16 KCTD3 KCTD8 KDM1B KDM4C KHDRBS2 KHNYN KIAA0825 KIAA1217 KIAA1549 KIAA1549L KIAA1958 KIF13B KIF16B KIF21A KIF26B KIF5A KIF5B KIF6 KIFAP3 KIRREL1 KIRREL3 KIT KLF12 KLHL26 KLHL32 KLHL7 KLK2 KLK5 KLRB1 KMO KRAS KRT73 KRT76 KSR2 KTN1 L3MBTL3 L3MBTL4 LAMA1 LAMA2 LANCL1 LAP3 LAPTM4B LARGE1 LARP4B LARS2 LASP1 LCN10 LCORL LDAF1 LDAH LDB2 LDB3 LDLRAD3 LDLRAD4 LEKR1 LEPR LEPROT LGALS4 LGALS8 LGI2 LGR4 LGR5 LHCGR LHFPL2 LHFPL4 LHFPL6 LHPP LIMCH1 LIMK1 LIMS1 LIN28B LINGO2 LIPC LIPJ LMBR1 LMLN LMNTD1 LMO1 LMO3 LMX1A LNPK LNX1 LONP2 LOXL2 LOXL4 LPAR1 LPP LRBA LRCH1 LRFN2 LRIG3 LRMDA LRP1B LRP2 LRP8 LRRC20 LRRC28 LRRC3B LRRC4C LRRC52 LRRC59 LRRC74A LRRK1 LRRTM3 LSAMP LSG1 LSM7 LSS LUZP1 LVRN LY75 LYAR LYSMD1 LYST LYZL2 MACF1 MACROD2 MACROH2A2 MAGI1 MAGI2 MAGI3 MAL MALT1 MAML2 MAN1A1 MAP2 MAP3K19 MAP3K20 MAP3K4 MAP3K7 MAP3K7CL MAP3K8 MAP6 MAPK10 MAPK4 MAPK8IP3 MAPKBP1 MARF1 MARK3 MAST2 MAST3 MAST4 MAT1A MATN2 MAU2 MAX MBOAT1 MCC MCCC1 MCF2L2 MCHR1 MCM3AP MCM5 MCMBP MCPH1 MDGA1 MDGA2 MDH2 MDN1 ME3 MECOM MED12L MED13L MED27 MEF2B MEGF11 MEIS1 MELTF MEOX2 MERTK METTL16 METTL5 METTL9 MGA MGAT4A MGAT4C MGAT5B MGLL MGRN1 MGST1 MICAL3 MIDEAS MIMS1 MIPOL1 MKNK1 MLLT10 MLLT3 MMD MME MMP1 MMP15 MMP16 MMP7 MMP8 MN1 MOB3B MOCOS MON1A MPDZ MPND MPPED1 MPPED2 MPRIP MPV17L MPZ MPZL1 MRC1 MREG MROH1 MROH8 MRPL13 MRPL15 MRPS21 MRTFA MRTFB MSI2 MSLN MSMB MSRA MTA3 MTCH1 MTCL3 MTFR1 MTHFD1 MTHFD1L MTHFR MTMR3 MTNR1A MTSS1 MTUS1 MTX2 MUC16 MUC2 MUC6 MVB12B MYBPC3 MYCBP2 MYCBPAP MYLK MYO10 MYO16 MYO1D MYO3B MYO5C MYO9B MYOM1 MYOM3 MYT1L N4BP2L2 NAA25 NAA30 NAA50 NAA60 NAALADL2 NADK NADSYN1 NAGPA NALF1 NANS NARF NAV1 NAV2 NAV3 NBAS NBEA NCALD NCAM2 NCAPG NCAPH NCAPH2 NCF4 NCKAP5 NCLN NCOA7 NCOR2 NCSTN NDST2 NDST3 NDST4 NDUFA12 NDUFAF5 NDUFS5 NEB NECTIN4 NEDD4 NEGR1 NEIL3 NEK1 NEK9 NELL1 NELL2 NFAM1 NFASC NFIA NFIB NFIC NGEF NIN NIPA1 NIPSNAP1 NKAIN2 NKAIN3 NKD1 NLGN1 NLN NLRP11 NLRP4 NLRP5 NMNAT3 NMT2 NOL4 NOS1AP NOSIP NOX3 NPAS2 NPAS3 NPLOC4 NPR1 NPRL3 NR1H3 NR3C1 NR3C2 NRAP NRDC NRG1 NRG2 NRG3 NRG4 NRXN1 NRXN3 NSMCE2 NSUN4 NT5C3A NTM NTN1 NTN4 NTNG1 NTRK3 NUDT6 NUP205 NUP37 NUP42 NXPH1 NXPH2 NYAP2 OAS3 OASL OBSCN OCA2 ODAD2 ODC1 OLFM2 OLFM3 OPALIN OPCML OPRK1 OPRM1 OPTN OR10AD1 OR13C8 OR1L8 OR1N2 OR4L1 OR51B6 OR51Q1 OR52D1 OR52J3 ORMDL3 OSBPL1A OSBPL3 OSBPL5 OSBPL6 OSMR OTOP1 OTUD3 OVCH1 OVCH2 OXSR1 P2RX6 P2RY12 P4HA2 P4HA3 PACRG PACS1 PAIP2B PAK5 PAK6 PALLD PALM2AKAP2 PAM PANK1 PANX1 PAPSS2 PAQR8 PARD3 PARD3B PARL PARM1 PARP4 PATJ PATZ1 PAX3 PBRM1 PBX1 PC PCCA PCDH15 PCDH7 PCGF3 PCLAF PCLO PCM1 PCNP PCNX2 PCOLCE2 PCSK5 PDCD4 PDCD5 PDE1A PDE1C PDE4B PDE4D PDE7A PDE7B PDE8B PDE9A PDGFC PDGFD PDGFRB PDLIM5 PDP1 PDSS2 PDZD2 PDZRN4 PEBP4 PELI2 PER2 PEX5L PFKP PGBD5 PGCKA1 PGGT1B PGM1 PGM2 PGM2L1 PHACTR1 PHACTR2 PHC3 PHF11 PHF13 PHF2 PHF20 PHF3 PHGDH PHLDB2 PHYHIP PHYKPL PI4KA PIAS4 PID1 PIDD1 PIEZO2 PIGO PIK3AP1 PIK3C2G PIK3CD PIK3R3 PIK3R4 PIK3R6 PIKFYVE PINK1 PIP4P1 PIP5K1B PIP5K1C PITPNB PITPNC1 PITPNM2 PITPNM3 PIWIL2 PKD2L1 PKIB PKM PKN2 PKNOX2 PKP1 PKP2 PKP4 PLA2G2C PLA2G4E PLA2G5 PLA2R1 PLCB1 PLCB4 PLCE1 PLCG1 PLCL2 PLCXD2 PLCXD3 PLCZ1 PLD1 PLD5 PLEKHA6 PLEKHA7 PLEKHB1 PLEKHF2 PLEKHG5 PLEKHH1 PLEKHM3 PLEKHS1 PLIN3 PLLP PLXDC2 PLXNA2 PLXNA4 PNISR PNPLA1 PNPO PODN POLD3 POLK POLL POLR2G POLR3G POM121C PON1 POU2F3 PPA2 PPARA PPARGC1B PPHLN1 PPM1H PPME1 PPP1R12A PPP1R12B PPP1R21 PPP1R7 PPP1R9A PPP2R2A PPP2R5C PPP2R5E PPP3CA PPP4C PPP4R3A PPP4R3B PPP4R4 PPP5C PPP6R2 PRDM11 PRDM12 PRDM16 PREP PREX1 PREX2 PRG2 PRICKLE1 PRICKLE2 PRIM2 PRKAG2 PRKCA PRKCB PRKCE PRKCH PRKCI PRKDC PRKG1 PRKN PRKRIP1 PROM1 PRORP PRP4K PRR14 PRR16 PRR5 PRRX1 PRSS48 PRSS8 PRTFDC1 PRTG PSD PSD3 PSKH2 PSMB1 PSMD14 PSME4 PSTPIP1 PSTPIP2 PTCHD3 PTCHD4 PTDSS2 PTEN PTER PTK2B PTPN21 PTPN22 PTPN3 PTPN9 PTPRC PTPRD PTPRG PTPRH PTPRK PTPRM PTPRR PTPRS PTPRT PTX4 PWP2 PWWP2B PXDN PXDNL PXN PXYLP1 PYM1 PYY QRICH2 QSOX1 QTMAN R3HCC1L RAB11FIP2 RAB14 RAB20 RAB27B RAB2A RAB31 RAB3C RAB40B RABGEF1 RAD23B RAD51B RAD54B RAI14 RALGAPA2 RALGPS2 RALYL RANBP17 RANBP9 RAP1GAP2 RAP1GDS1 RAPGEF3 RAPGEF5 RARB RASA3 RASGRF1 RASGRF2 RASSF1 RASSF5 RASSF9 RAVER2 RBBP4 RBBP8 RBFOX1 RBFOX3 RBM11 RBM19 RBM33 RBM47 RBM6 RBMS3 RBPMS RBPMS2 RCAN1 RCBTB1 RCBTB2 RCL1 RCSD1 RCVRN RDH12 RECQL REEP1 RELN RERE RERG RET REX1BD RFC3 RFTN1 RFWD3 RFX3 RFX4 RGMB RGS17 RGS20 RGS5 RGS6 RGS7 RHBDD1 RHOJ RHPN2 RIDA RIMKLA RIMS1 RIMS2 RIN2 RIPK4 RIT2 RNF126 RNF144B RNF150 RNF175 RNF185 RNF213 RNF214 RNF220 RNF24 RNFT2 RNGTT RNLS RNPEP ROBO1 ROBO2 ROCK1 ROR1 RORA RORB RP1 RPA1 RPA3 RPAIN RPAP3 RPGRIP1L RPN2 RPRD2 RPS9 RPTN RREB1 RRM1 RRM2 RSBN1 RSPO2 RSPO4 RSRC1 RSU1 RTCB RTEL1 RTN4 RXRG RYR1 RYR2 RYR3 S100Z SAG SAMD12 SAMD3 SAMSN1 SAP30BP SAP30L SASH1 SATB1 SATB2 SBF2 SBNO1 SCAPER SCCPDH SCD SCD5 SCFD2 SCGN SCHIP1 SCIN SCN10A SCN4B SCN5A SCN8A SCO2 SCP2 SCTR SCUBE1 SCUBE2 SDC3 SDK1 SEC14L3 SEC14L5 SEC23A SEC23IP SEC62 SECTM1 SEH1L SEL1L SELP SEMA3E SEMA5A SEMA6D SEMA7A SEPTIN9 SERINC1 SERINC5 SERPINA12 SERPINA4 SERPINA6 SERPINB2 SERPINI1 SESN3 SETBP1 SETD1A SEZ6L SEZ6L2 SF3B2 SF3B3 SFI1 SFMBT2 SFRP1 SFRP4 SFT2D1 SFTPD SGCD SGCG SGCZ SGIP1 SGPL1 SGSM1 SGSM2 SH2B1 SH2D4B SH3GL2 SH3GL3 SH3PXD2A SH3RF2 SH3RF3 SH3TC2 SHANK2 SHANK3 SHB SHISA3 SHOC2 SHPK SHROOM3 SIAH3 SIDT1 SIGLEC12 SIM1 SINHCAF SIPA1L3 SIRPA SIRPB2 SIRT5 SIRT6 SLC10A7 SLC12A1 SLC12A8 SLC13A4 SLC14A1 SLC15A2 SLC15A4 SLC16A10 SLC16A7 SLC18B1 SLC1A1 SLC22A1 SLC22A23 SLC22A3 SLC23A2 SLC24A2 SLC24A3 SLC25A17 SLC25A18 SLC25A25 SLC25A26 SLC25A27 SLC25A29 SLC25A37 SLC26A5 SLC26A7 SLC26A9 SLC27A6 SLC29A4 SLC2A14 SLC2A3 SLC2A9 SLC30A7 SLC35D4 SLC35F1 SLC35F3 SLC37A1 SLC38A10 SLC38A4 SLC39A11 SLC39A12 SLC39A8 SLC3A1 SLC40A1 SLC44A1 SLC44A3 SLC44A4 SLC45A2 SLC45A3 SLC4A10 SLC4A1AP SLC4A4 SLC52A3 SLC5A10 SLC60A1 SLC66A2 SLC6A1 SLC6A19 SLC7A1 SLC7A14 SLC7A7 SLC8A1 SLC9A9 SLCO2A1 SLCO3A1 SLFN13 SLIT2 SLIT3 SMAD2 SMAD3 SMAD4 SMAD9 SMAP1 SMARCA4 SMCHD1 SMG1 SMG6 SMOX SMTNL2 SMYD3 SNAP23 SNAPC4 SNCA SND1 SNRNP200 SNRPD1 SNRPN SNTB1 SNTB2 SNTG1 SNTG2 SNUPN SNX1 SNX10 SNX14 SNX18 SNX24 SNX27 SNX29 SNX3 SOAT1 SOBP SOCS2 SORBS1 SORBS2 SORCS1 SORCS2 SORCS3 SORL1 SOX13 SOX5 SOX6 SP140L SP4 SPAG4 SPATA13 SPATA20 SPATA21 SPATA22 SPATA6L SPCS3 SPEF2 SPEG SPIDR SPINK5 SPINK9 SPMIP2 SPMIP3 SPNS1 SPNS3 SPOCK1 SPOCK3 SPRYD7 SPSB1 SPTBN5 SPTLC2 SPTLC3 SQOR SRCAP SRGAP1 SRGAP3 SRPK2 SRRM4 SRRT SS18L1 SSBP2 SSBP3 SSUH2 ST14 ST18 ST3GAL1 ST3GAL3 ST3GAL4 ST6GALNAC2 ST6GALNAC3 ST6GALNAC5 ST7 ST8SIA1 ST8SIA2 ST8SIA5 STAB2 STAM2 STAP1 STARD13 STIM1 STIP1 STK10 STK32A STK32B STK39 STN1 STOM STON2 STOX2 STRIP1 STUM STX16 STX1B STX2 STX4 STX8 STXBP3 STXBP5L STXBP6 STYK1 SULF1 SULT1C2 SULT2B1 SUPT16H SUPT3H SUPT5H SV2C SVIL SYBU SYCP2L SYN3 SYNDIG1 SYNE1 SYNE2 SYNPO2 SYNPR SYT1 SYT17 SYT5 SYT6 SYT9 TAB2 TAC4 TACC1 TACC2 TACR1 TAF2 TAFA1 TAFA2 TAFA4 TAFA5 TANC2 TANGO6 TANK TARS1 TATDN1 TATDN2 TBATA TBC1D1 TBC1D22A TBC1D2B TBC1D8 TBL1XR1 TBX15 TBX18 TBXAS1 TCEA1 TCEA3 TCF12 TCF15 TCF23 TCF4 TCHH TCP10L TEAD1 TEC TECPR1 TECTA TEF TEK TEKT3 TELO2 TENM2 TENM4 TERF2 TES TESK2 TESPA1 TET1 TET3 TFAP2D TGFBR3 TGM1 THADA THEM4 THEMIS THOC5 THRB THSD4 THSD7A THSD7B TICAM1 TIMM44 TIMM50 TINAG TIPARP TJP2 TJP3 TK1 TLCD4 TLE1 TLN2 TLR1 TLR10 TLR2 TLR6 TM4SF4 TMC1 TMCO4 TMED10 TMED5 TMEFF2 TMEM117 TMEM119 TMEM131 TMEM131L TMEM132D TMEM143 TMEM160 TMEM163 TMEM181 TMEM268 TMEM44 TMEM53 TMEM61 TMEM70 TMF1 TMOD1 TMPRSS11A TMPRSS11F TMPRSS13 TMTC1 TMTC2 TMTC4 TMX1 TMX4 TNC TNFAIP8 TNFRSF10A TNFRSF8 TNFSF11 TNKS TNNI3 TNPO1 TNR TNS1 TNS3 TNXB TOB2 TOM1 TOP3A TOR1AIP2 TOX TOX2 TP73 TPCN2 TPK1 TPO TPST1 TPTE TRAP1 TRAPPC10 TRAPPC6B TRAPPC9 TRDN TRHDE TRIM11 TRIM14 TRIM28 TRIM34 TRIM55 TRIM6 TRIM6-TRIM34 TRIM71 TRIO TRIP10 TRIP4 TRMT6 TRNT1 TRPC4 TRPM1 TRPM3 TRPM6 TRPM8 TRPV3 TRRAP TSC22D2 TSHR TSHZ1 TSHZ2 TSNARE1 TSPAN18 TSPAN5 TSPAN8 TTC13 TTC27 TTC29 TTC39B TTC39C TTLL12 TTLL5 TTLL9 TTN TUBA4B TUSC3 TWSG1 TXNDC5 TXNRD1 TXNRD2 TYRO3 TYROBP UBA6 UBASH3A UBE2D4 UBE2E2 UBE2J2 UBE2L3 UBE2R2 UBR2 UBR3 UBR5 UBTD1 UBXN4 UCK2 UGCG ULK2 ULK4 UMODL1 UNC13B UNC13C UNC5B UNC5C UNC80 UPK1A UROC1 USH2A USO1 USP14 USP20 USP43 USP44 USP47 USP48 USPL1 UST UTP18 UTP20 UTP4 UTRN VANGL1 VASH2 VASN VAT1L VAV3 VCAN VEGFC VGLL4 VIL1 VIRMA VIT VN1R2 VNN2 VPS13A VPS13B VPS13C VPS35L VPS39 VPS53 VRK1 VSIR VSTM2A VSTM4 VTI1A VWA2 VWA3A VWA3B VWA8 VWC2 VWF WAC WARS1 WARS2 WDFY2 WDFY3 WDFY4 WDR25 WDR3 WDR41 WDR70 WDR72 WDR86 WDR91 WHR1 WLS WNK1 WNT3 WT1 WWC1 WWOX WWP2 XKR3 XKR4 XRCC4 XYLT1 YAP1 YIPF7 YWHAE ZAN ZAP70 ZBTB11 ZBTB16 ZBTB20 ZBTB38 ZC3H18 ZC3H3 ZC3H7B ZC3HAV1 ZCCHC14 ZCCHC2 ZDHHC2 ZFP1 ZFP14 ZFP28 ZFP64 ZFP90 ZMAT4 ZMAT5 ZMIZ1 ZMYND8 ZNF132 ZNF155 ZNF169 ZNF219 ZNF264 ZNF280A ZNF282 ZNF324B ZNF346 ZNF365 ZNF385B ZNF385D ZNF396 ZNF407 ZNF423 ZNF462 ZNF500 ZNF507 ZNF521 ZNF536 ZNF578 ZNF609 ZNF618 ZNF638 ZNF682 ZNF704 ZNF74 ZNF787 ZNF793 ZNF804B ZNF827 ZNF831 ZNF837 ZNF92 ZNRF3 ZSCAN18
Column: pgen.1002355.s010.xls-Bayenv-Unnamed_2

Genes (97): ACTN1 ADAM17 ADH1C AFF4 ANTXR2 ARID1A ARL14EP ARMC8 ARRDC5 ATP10D ATP1B1 ATXN7L2 BBX BCL2L15 BIK CEP170B CHMP4B CLDN1 CLP1 DCAF16 DENR DEPDC1 DHFR DHODH DLGAP3 EPHA10 ETNK1 FAM131C FBXL4 FOXRED1 GDF15 GFI1 GINS1 GPR155 GTF2E1 HSD17B4 IL6 ILDR1 IRX2 ITGAL ITPRIPL1 IZUMO1 KCNC3 KCTD15 KLK13 KRT9 LAG3 LARP1 LILRA3 LMBR1L LRRC19 MLH3 MN1 MSH6 MYD88 NAALADL1 NMB NMT1 NPC1 NRG1 NUB1 PCCA PIGL PLEKHH2 PLEKHO2 PON2 PSKH1 PYGB RMC1 RMND5A RPAIN RPL3 SIPA1L2 SLC20A1 SLC35F3 SLC5A6 SLC9A4 SMG1 SPATA33 STIL STPG2 TAL1 TEAD1 TECPR1 TEKTL1 TESPA1 TM4SF19 TMED10 TRIM46 TRUB1 USP6NL VIPAS39 WIPF1 ZNF133 ZNF23 ZNF267 ZNF628
Column: pgen.1002355.s012.xls-annotation-Gene_Symbol
Caption: LAG3, and signal transducers of the innate and adaptive immune response such as MYD88 (**Table S8**)  Annotation of genes correlated with pathogen diversity.(XLS)  Click here for additional data file

Paper: PMC3207877 (part 2 of 2)
